Source: Rummagene, which extracts columns of genes from supplementary tables. Genes are given as human symbols even where the study used another organism, and not in the table's order.

Genes (38): CYP1A1, CYP1A2, CYP26A1, CYP2A13, CYP2A6, CYP2B6, CYP2C19, CYP2C8, CYP2C9, CYP2D6, CYP2E1, CYP2F1, CYP2J2, CYP2R1, CYP2S1, CYP2W1, CYP3A4, CYP3A43, CYP3A5, CYP3A7, CYP4F2, G6PD, GSTM1, GSTP1, NAT1, NAT2, NUDT15, POR, SLC15A2, SLC22A2, SLCO1B1, SLCO2B1, TPMT, UGT1A1, UGT2B15, UGT2B17, UGT2B7, VKORC1
Column: Table1.DOCX-0-Gene
Caption: Click here for additional data file

Paper: PMC10206227
